Paper: PMC9461220 (part 3 of 5)
Source: Rummagene, which extracts columns of genes from supplementary tables. Genes are given as human symbols even where the study used another organism, and not in the table's order.

Column: 12967_2022_3612_MOESM4_ESM.xlsx-10_CSF_EV_vs_whole_CSF-gene_name
Genes (2008): TP53I3, PPP1R11, TUBA1A, HRAS, FAM149A, SPAG8, MAF, INPP5K, FUOM, KATNAL2, LST1, ZNF521, STON1, FDX1, ERICH3, DDX11, SLC25A27, STRIP2, FAM174C, UFC1, ZNF428, HAVCR2, RNASE6, PDK3, CALM1, PRDX5, NCAPG, HOXC10, ENKD1, TIMM13, RPL39, PPP2R2D, MAP3K7CL, CSTPP1, SVBP, MRPL43, TPK1, SLC25A6, CDO1, ATP5PF, RNH1, ABHD8, FN3K, RNASET2, SVIL, ACOX2, ADCY5, MED11, GLT1D1, NINL, SMIM10, MAPK3, SYNE1, ARLN, MICOS13, GTSF1, HLA-DQA2, MYRIP, IGFBP4, STK16, HIBCH, LIMK2, XRCC2, KLHL21, MXRA8, GNB4, WNT3, VPS28, TYMP, SAPCD2, CLEC10A, DNAH6, PLXDC2, IDNK, TBXAS1, RPL18A, IFFO1, EIF1B, FAM50B, IQCK, C1QC, ECM2, BASP1, GRIN1, C3, PGM1, ZIC4, HEYL, DOK7, RAMP2, SASH3, ABI3, TEF, SNRPN, NPC2, RORA, PIGP, UQCC2, NDUFC1, LYVE1, KIF4A, FILIP1L, LDHD, LAT2, CDC7, RIMKLB, ZNF350, KCNMA1, MRO, FAM124A, C7, HLA-DQB1, LRIG3, LRRIQ1, LAMTOR1, CDC6, PPP1R3C, QTMAN, CLIC2, NRSN2, RAB3GAP2, PPM1L, RPL5, ZNF32, C12orf57, MAP6, IAH1, HMGN3, PNKD, IKZF1, ADAP2, DUSP16, SELENOH, PSMF1, EPB41L4B, FAM120AOS, YPEL3, NEK2, EFEMP1, KRT23, HOMER2, ZNF585B, CNRIP1, CCN5, NUDT16, RAC2, SEC11A, SNU13, PPARGC1A, C1orf122, CLDN11, TCEAL4, ZNRF2, DACT1, TOMM7, RAI2, SELENBP1, SUMO3, BLOC1S1, SOD3, CYB5D2, COPE, TRPM3, MRPS26, ZNF397, NCALD, MMP24OS, RIN3, COL3A1, GSTP1, PHACTR2, S100A11, SSU72, GSTM3, LGALS1, RBM12B, ACAA2, FXYD1, ETFDH, DDAH2, RPL8, ZDHHC13, CXCL14, ABCA12, HLA-DMA, TMEM208, MT3, ATP5PD, LYN, UXT, RSPH4A, COPZ2, NDUFB2, SH3BGRL, TCEAL1, SF3B5, ANAPC13, UNC13B, MORN2, CTSK, COA6, TMEM126B, SLC7A8, ZNF853, TNFSF12, BAHCC1, HLA-DPA1, CPQ, ATP5MJ, TUT7, NDRG1, PLP1, POLE4, RPL13A, FHL1, CHLSN, FBN1, UBL5, CSNK2B, CIMAP3, CMTM3, SGF29, CYBRD1, ULK2, CSTB, TRAPPC1, ZNF358, RBMS1, BNIP3, NME4, STYXL1, MIEN1, TLN2, HELLS, ARL3, SLC25A18, NICOL1, SPP1, EEF1D, UCK1, PCCA, GMDS, ZRSR2, CD74, LNPK, PTPN13, RRAGD, LYPLAL1, PHF11, GUK1, CD37, COX16, TMTC1, DCTN3, ALAD, EFHD1, ELMO1, PALS1, NAXE, FRZB, GJA3, ATP5ME, KIFC1, ADAM22, PADI2, PPCDC, DPYSL3, NUDT14, TMSB10, HLA-DQA1, NUPR1, CHCHD1, TRAPPC2L, MORN5, SCARA5, TNNC1, EFEMP2, BLNK, BHLHE41, MCRIP2, FARS2, NEMP1, LSM10, METRN, TNFRSF21, SYNPO, PDE4DIP, FYN, DGCR6L, SRPRB, BCL2L13, MTLN, GALNT11, ANP32B, RND2, CCDC28A, GSTK1, SLC35F2, EPHX2, ACAT1, PLEK2, PIN4, SMIM26, NDUFB5, LAPTM5, SPTAN1, KLRB1, SLF1, ABCA4, MAP2K6, JAM3, TPBG, RPS7, AK3, GID4, LYZ, MAPDA, DNAH5, DENND2A, DIO2, TOLLIP, BEND5, CIMAP1B, EFCAB6, TMEM14C, DRC9, OSGEP, SNRNP35, SYT13, PAAF1, TNFSF13B, ZNF75A, DLL1, APOE, MPV17, AOAH, UQCR10, ANKRD54, AKAP9, KCTD21, DDR2, MTRF1L, TIMM17B, COBLL1, SNAPC5, FGFR2, DAB2, MAP3K21, USP2, NET1, C19orf44, OSBPL3, EMP2, CLEC3B, GBP1, ATP2B2, HACD4, RPL19, CHMP4B, FAM13A, GNG2, CCND2, RAB3IL1, SDHAF2, SYK, CCDC146, RPL32, ZBED11, NUDT1, POLR2I, LYL1, RPLP2, KLHDC7A, RAB32, C10orf143, MAN2B1, APOBEC3B, CNDP2, LTB, CBR1, ALOX5, MAP3K13, ZNF226, NDUFV1, NR3C2, CSTA, RPS21, NMI, ALKBH7, RAB6B, PEA15, IFTAP, MXD4, RILPL1, CST3, CLCN4, SDC2, ATG3, NHSL2, SLC25A11, PJA1, WASHC3, DTL, COPRS, CCDC80, KCNAB1, WIPI1, PPM1B, SMPDL3A, VSTM4, CRYZ, MAGED2, PLPBP, UROD, ZBBX, COA8, NDUFA3, CIB1, BDH2, SPEF2, RPL34, ITGAM, LY86, BEX3, TSTD1, VAMP2, MRPS33, RHOU, CYP1B1, SCAND1, EVL, FABP4, TMEM134, NCOR1, GPX4, NDUFB10, CFD, COMMD4, RPL22, RPL30, ATRAID, HCST, VAMP5, APOLD1, IFT20, PGAM1, OGG1, COX7A2L, ARFGAP2, ARMC9, SPOCK3, DYNLT4, CCR5, GAPT, PPP1R18, SESN1, MRPL54, GTPBP6, IFT172, ATP11A, AKR1C1, LSP1, LAIR1, TIMM8B, SLC35F3, EDF1, DAGLB, NCF2, COLEC12, GLRX5, LILRA2, RPS15, VAMP3, BRK1, UBE2D4, SCML1, NMRK1, PPM1M, MYO10, ZNF281, SEL1L2, HDAC9, WWOX, NT5DC1, VMO1, TLE5, LRRC27, SPRYD3, MAPK4, NAA38, C19orf53, UQCRH, COX14, CABLES1, RPL26, HDAC11, EFHC2, NKX3-2, TDRD3, MEDAG, GSTM1, ZNF367, PLTP, RAP1A, GPX1, KIF3B, HS6ST2, CNTRL, ISOC2, TNFRSF10A, TMEM230, LYRM4, RPL10A, SSR4, TCN2, NUP155, WIPF1, ATP5MC3, RPS9, SORBS2, CCDC167, GLIPR2, CCDC34, ATP6V0E2, OST4, FAU, BDH1, CUX2, ITGB1BP1, PCSK1N, PPP1R21, S100A13, BBOF1, RIN2, APOO, PKP2, C5AR1, SLC25A26, NINJ1, TMTC3, ANKRD65, FBLIM1, CUTA, MTIF2, DNAJB2, IGFBP6, RPS4X, BANF1, INAFM1, GMPR2, MYRF, KDF1, GNGT2, C14orf132, MT1G, ZNF688, HLA-DQB2, GPD1L, EIF3K, UGP2, PSMB9, SPART, PRICKLE2, TRIM69, NLRP2, EMP3, SMIM20, PKIB, MZT2B, CALCOCO1, IFT46, COTL1, RPL27A, OPTN, LSM3, PPP1R12B, NFU1, PLA1A, PEF1, GPSM3, RPS11, AIP, ADORA1, SLC27A5, KLHDC8B, PPCS, ZNF100, ALG6, PRMT6, SLC5A5, NACA, COMMD9, SERPING1, MNS1, NIN, NDRG2, ZNF423, PPP1R14B, FUZ, FCGR2A, CD53, ANXA4, TOM1, RNF135, MRPL57, FKBP5, CHURC1, PKNOX2, ATP5MF, BUB1, HIKESHI, VAT1L, VPS35L, LDLRAD4, VWA3A, MICAL2, BATF3, APOC1, SLC25A4, NDUFS3, IL32, TNS2, MSRA, PRADC1, PDPN, SLC13A4, MMAB, PXDC1, IFI35, KBTBD11, ITPR1, RPS18, ACTN2, CDKL2, CFAP210, PNPLA4, PMVK, JAZF1, NAA10, NIT1, FBP2, DPCD, RHOC, SULT1C4, BICC1, FAH, NR3C1, SDHC, RAB31, NUDT3, BDNF, KCNK5, HIC1, DOK2, COX8A, COX7C, DOCK8, RABGAP1L, ECI2, SMAP2, CPM, PARD6A, TAGLN, TXNL4A, RPL10, C19orf38, HLF, ESRP1, DECR1, LPXN, RGN, CLPP, OAS2, STAB1, FHAD1, DTNBP1, TFCP2L1, FCGBP, SURF2, MGMT, ANAPC16, SPAG16, CHCHD5, RPL37, RPL3, TPST1, TCEAL3, TPD52L1, LCA5, ASPM, SMARCA2, FOXO1, FHIT, CEP63, PFKFB2, RAB5C, UBE2E2, KIF27, CSF1R, OSTF1, MTIF3, CCDC159, TPRG1L, SIRT2, PRPS1, UBXN6, CEP126, AVEN, ARPC2, ATP2B3, ABAT, GAP43, NDUFA2, H2BC12, GBP2, SLC16A1, RRP7A, HSBP1L1, MFAP5, GPRASP2, CENPI, HENMT1, BCL7C, MRPS21, GLUL, TIMM9, ELOF1, MLST8, ALDH2, RASSF1, SPAG7, CTDNEP1, CYP4F3, SRI, FAM111B, AHNAK, NAALADL1, LRATD1, COMP, KRT10, CETN2, SPEF1, SYT1, MITF, PDZD11, DPH5, LDOC1, RGS4, MMS22L, SCNM1, MAFB, FOXJ1, RORC, OSBPL1A, NME5, PDE1A, AIM2, DUSP22, BABAM2, E2F3, ZBTB37, SCN1B, C1orf54, SSR2, NELL2, RASGRP3, NEIL3, TNFRSF14, CRIP2, LY96, TNFSF10, FGF2, MILR1, CRYAB, FIS1, ARMCX1, PPP1R42, AKR7A2, PID1, SPG21, TMEM167B, NCAPH, GRPEL2, MRPL48, RIMS2, OSCP1, FBXO25, PEX7, ME2, EIF1, ANKS3, ARMH1, ACSS3, RASSF2, RASGRF2, SASH1, WDR13, ZNF487, OSR1, STX12, TMEM219, C22orf39, RGL1, AKTIP, MRPL33, CRADD, GPX3, NEDD9, GCNT2, OBSL1, MPST, S100A8, NENF, CLEC2B, G0S2, ZNG1A, HPGDS, CD86, ATP5F1D, EIF3H, NSA2, TPMT, ESD, VSIG4, ARMCX2, WDR45, SH3RF2, ALDH6A1, RPL37A, GRAMD2B, RPS28, FEZ1, CYTH4, TIMP3, ADPRH, ENPP2, ATP6V1D, VCF2, ACOT11, SERF2, MED29, TIMM10B, ARRB2, PRELID1, RAB34, HPGD, C11orf68, TSC22D3, NWD1, ITPKB, IFT22, NTRK3, PTPRM, PRKCQ, CREBL2, PDLIM4, TXNIP, PRELP, ATP6V0D1, RNF5, BBLN, ERN1, IGSF6, ATOSB, JCAD, SBDS, H2AJ, ZMYND10, APBB1, CFAP184, PTH1R, CDH24, FADS2, RALY, RGCC, WASF3, CEP68, TRMT10B, NSMAF, RABAC1, ITPRIPL1, DPT, HSPB6, CTNND2, SIRT5, ARNT2, SGO2, SEPTIN4, FABP3, LPIN2, COX5B, MOSPD3, HSD17B14, TMEM181, SPECC1L, MPC1, ERICH2, CRAT, SLC9A9, ECHS1, CRYL1, MMP2, ECHDC2, PSMG3, THBS1, PDK4, DRC1, ANK2, HAMP, UACA, KIAA1549, F8, NDUFA5, LXN, ZIC2, POLR2J, PPP1R1B, EPB41L3, YBX1, CFAP45, PLA2G5, KBTBD8, PYM1, AKR7A3, UQCRQ, CFAP144, HOPX, RPL12, THNSL2, SCAPER, MSR1, CTSS, MFRP, NDUFB8, RMND1, ZEB1, RNASE1, PXMP2, COX5A, RPRD1B, LACTB, WDR76, TUBA4B, METTL9, NUDT16L1, RPS2, ODAD3, MAPKAP1, WDR86, MTURN, ASS1, CLTA, DYNC2H1, HSPB8, ATP5MC2, VGLL3, TZMP1, IFI44L, NSMCE1, CHCHD6, FCER1G, KRT13, LPL, SPTLC1, PGM5, CAPSL, RIT1, PLEKHB1, FGF1, MPC2, C16orf89, CLEC4E, TIMM22, PMM1, EIF4EBP1, PARL, DBI, IFI27, KRTCAP3, NDUFAF8, NTPCR, COMTD1, SPARCL1, MGP, COA5, NSRP1, DEAF1, ZZEF1, COX6B1, CRYBG1, AIF1, SETD3, NDUFA12, EHHADH, B9D1, FBXO32, TANGO2, ANLN, DNAAF11, GATM, EDEM3, PPP1R14A, TRIM22, ISLR, SPARC, MORN4, PDZD2, MFF, QKI, EEF1B2, SQOR, MAGEA3, GBP3, DTX3, GRHPR, EIF3G, AOC3, TXNRD2, PEX39, ACSL1, CD36, CGNL1, MS4A7, NDUFA9, SYNM, MTRES1, ALDH9A1, TMEM258, MGST3, PYCARD, PTN, PPFIBP2, FOLR1, IFT38, SELENOK, RPS20, FCGR3A, JHY, CLEC5A, KRT5, RENBP, H2AC25, PRMT2, CYB5A, RASSF4, PLA2R1, BHMT2, ERGIC3, HIGD2A, FXYD6, COMMD1, TMOD1, PSMB10, PDHB, MRPL52, DNAH12, LRMDA, STX4, DNAH11, TRADD, ADI1, RAB13, EIF4EBP2, SLC24A4, TGFA, HACD2, DAAM1, COMMD7, ATP6V1B2, KCTD12, DAW1, ACY3, SNRNP25, ARL5B, NUFIP1, PANK1, SPECC1, CD33, POMC, HCFC1R1, PRTFDC1, SRGN, HTRA1, ELOB, RPS8, THAP4, UBE2L6, COPS6, CCDC90B, POLR2L, SH3D19, A2M, QPRT, SPI1, PLEKHA4, C3AR1, TMEM160, PCOLCE, TMEM176B, MYL6, KIF11, HVCN1, PSAPL1, TMEM150A, DCN, CD52, ADARB1, ROMO1, DCTD, SNTB1, SSTR2, SKAP2, CLXN, PRR13, CITED4, TTLL4, ZNF875, OGFRL1, SPATC1L, TIPE3, C1S, LAMTOR3, NDUFS2, MRPS25, CAVIN2, RSPH1, PHYHD1, TTR, MAOB, GLIS2, RARRES2, NCKAP1L, RPL13, TMEM256, PRX, C3orf18, STAC3, CHPT1, FRAT2, BIN2, C1orf53, ROPN1L, IGBP1, CA11, TMEM243, PPP1R3F, LTC4S, TM4SF18, ACACB, FOXC2, SLC40A1, SIRT3, TCTA, SGPP1, NDUFA11, NDN, MCOLN2, SMDT1, DYNC2I1, RPS19, KANK1, GSTM4, BST2, NDUFA10, VPS45, ALDH4A1, DCAKD, RPL36AL, STXBP6, GSAP, PRLR, PDE5A, DIXDC1, SLC15A4, KCNJ13, CISD3, PPP3CC, SLC7A7, TRIR, NDUFB11, TMEM71, DMAC1, FLOT1, MTUS2, DKK3, RPS19BP1, ODAD4, TTC12, SLC1A3, MIOS, DBP, ARPC1A, LRP1, ALDH5A1, CCDC14, PSMG2, TPT1, FBXO7, THRA, VTI1B, NEDD8, PPDPF, SLA, CBX7, PLEKHO1, NPL, PDLIM2, DRAM2, DNPH1, PCP4, ST3GAL5, DYRK1B, CRABP1, CA2, RPS13, SH3BGRL3, EIF3L, BET1L, HADHA, AIFM3, ECH1, ECRG4, CNN1, PLAAT4, ZNF329, POLR3K, NCF4, MEF2C, FBL, PPP2CB, THAP7, LAMTOR2, DUSP23, MRPL55, C1R, ZCCHC24, RACK1, LGALS9, BABAM1, NDUFS6, NME9, NBL1, FAM107A, KCNK2, LETMD1, CLTB, VAMP8, HLA-DMB, SPACA9, SURF1, CD4, CTDSP1, IGF2BP3, NCOA1, UBXN1, CAPZB, ABHD4, FGD3, BCAT2, AEBP1, CDIP1, RPL35A, CCDC81, ARAP1, FEZ2, SETDB2, WDR38, COA3, ATP8B1, PILRA, GGTA1, FBP1, CD28, RPL7A, RCSD1, TPPP3, MKKS, HSD17B11, PEX11A, CD48, SLC35A4, SRA1, SMIM19, FAM162A, SNX21, CP, PGF, SERPINF1, RPL36, ABCA3, ZNF106, OGN, GNG11, MT1F, CHCHD7, DENND2B, COL4A6, PPP1R7, SPON2, ARL2, ALDH3A2, PSME3IP1, RHOQ, AUH, VPS26C, HOXA13, PSENEN, NDUFA1, MSRB2, MGST2, CC2D2A, SLC30A7, CCDC74A, ZNF219, MRPL34, CFAP251, DNAI4, RPL39L, OCEL1, FPR1, MOB3C, NAA20, CIMIP2B, MCUB, ALDH1L1, BMPR1A, AURKAIP1, AKAP13, FANCD2, PHYH, HDGFL3, ATP5F1E, CARD16, UQCRFS1, HAGH, ARPC3, SNAP91, UBE2C, COQ10A, MYL9, COQ4, RPL28, SOX4, SYNJ1, OXA1L, MEA1, HLA-DRA, FAM110B, PARK7, ANAPC11, ATAD5, ATOSA, CCDC69, LCP1, ANO8, EIF4E3, CASP1, SAMHD1, BLVRB, SERP1, EPSTI1, FCGR1A, EPOP, TCEAL8, SESN3, TAX1BP3, ITSN1, GYPC, DRC12, SFRP1, CAPS, HMGCL, SAMD4A, CLDN2, ZBTB47, ACTB, GZMA, CAB39L, CD7, TMEM41B, DHFR, MS4A6A, NPHP1, DAPK3, CTSZ, NTAN1, ADH1B, SFRP2, TMEM126A, COXFA4L2, ERI3, MFAP1, KIF9, AK1, ETFB, CAVIN3, NDUFV3, NHP2, ZCWPW1, HEBP1, SYNPO2, ARV1, CNKSR3, CFH, COX4I1, F13A1, SPATA18, EDN1, KIAA1755, MIMS2, PLBD1, SERGEF, S100A10, DAZAP2, ADAM28, FNDC4, ITGB2, DAPK1, NDUFS7, SLC2A5, MCRIP1, SLC25A38, UBXN11, UCP2, FBXL5, CD300A, FUNDC2, ATP5F1A, RGS3, XRCC1, CLN8, RTL8C, PLEKHJ1, FAAP20, WDR37, HOATZ, SELENOW, CCL5, CYSTM1, DRC2, HSPB1, GIMAP4, HAAO, RGS1, PDLIM1, IDH2, TGFB3, POLDIP2, TCEA3, PTPRN2, CEBPA, EVI2B, SPAG6, UQCC5, NEK11, RPS6, PEBP1, SMCO4, ABHD14B, LPAR6, LYPLA2, MT-ND3, SMIM29, DIS3L, RBP4, LCMT1, DMGDH, ZNF524, HPD, LHFPL6, MPP1, MOCS2, STAT5B, ADA2, CEND1, CASC3, VIM, ISCU, RPL24, CYP27A1, UFSP2, ENSA, ZIC1, FOLR2, VAV3, ATOX1, ECSIT, RPL35, ZNF260, C14orf180, PSMB8, CIRSR, AHCYL2, GBGT1, KALRN, F11R, NDUFS8, ACTR1B, STX5, UVRAG, ARHGEF37, IFITM2, ATP5PO, CLU, TGFBI, RPL14, ARHGAP24, MYEF2, POLR3GL, SORBS1, ZSCAN18, ODAD1, TAOK3, VKORC1L1, LAMTOR5, SNCAIP, DTNA, RWDD1, BEX4, CFAP43, OGDHL, PIN1, EXOC4, SART1, ECHDC3, ZNHIT1, ALPK3, ACTA2, GLI3, CREM, RPS5, INMT, ZNF568, SNCA, CDK2AP2, METTL26, DCDC2, SYF2, RPS29, FAM184A, PLEKHS1, GSTA4, CFAP36, CLIC6, FXYD5, SLC13A3, RBM47, FTO, GASK1B, RPS23, STX8, PLAAT3, NPTXR, RARB, RPL29, CYTIP, TMEM98, PRR11, SPA17, FTL, AQP1, ZHX3, TP53INP2, BGN, AK7, EGFLAM, ONECUT3, RPL38, SHANK2, EXO1, CD14, S100A9, BCL2L2, GABARAPL2, DUSP3, SKA3, CCS, TMEM141, SLC39A8, CTSH, RPS15A, HDDC2, STAT5A, AKAP7, CPPED1, GNG5, SAP18, RILPL2, FGD6, CCNDBP1, CFAP276, HIBADH, MYO1F, NDUFA6, SHFL, PCBD1, STC2, RAB3IP, GTF3A, PLB1, PPP1R12C, TUBG2, IGFBP5, TMA7, NDC80, EML1, SH3TC2, SAMD9L, URM1, AP1S2, ARRDC4, SAT2, STMP1, TSR2, S100B, ALDH1A2, TYROBP, PYURF, SRM, NQO2, APCDD1, CORO2B, NECTIN1, HDAC5, ARHGAP15, FAM117A, ZFAND2A, CEP112, COMMD6, CYBB, OARD1, EEF1AKMT2, CLYBL, CEMIP, LIMS2, PLEK, JOSD2, CLIP3, KIF14, RNF130, TYMS, DNAI7, RRAD, TCEAL9, SORBS3, MOAP1, RNF181, RPL15, TRAK2, MARCO, MRPS15, PKIG, SPMIP6, LIAT1, MICOS10, VEGFB, NBPF14, PPIF, RPS3, BIN1, NBDY, PIP5KL1, USF2, COX7A1, MRPL41, CYS1, PTPN6, TUB, IFNGR2, PLEKHO2, C1orf162, HLA-DRB5, RRAS, EIF4ENIF1, UBE2Q2, GPRIN1, LIMD2, DNAH7, TRAPPC6A, MX1, FLYWCH2, JTB, MDFIC, SWI5, MORF4L1, MRAS, PTK2B, FBXL7, CFAP95, DOCK11, ATP1A2, MOK, SSNA1, NNAT, POLR2E, FBLN1, JAM2, PHPT1, PDE6B, DRC8, RHOG, OAZ1, ATOH8, RANBP3L, IFITM3, SELENOP, BORCS7, RPL41, RNF169, HLA-DRB1, ATG16L1, CORO1A, CHCHD10, PALMD, COX7B, IFITM1, PLEKHA6, SYDE1, FANK1, TMEM107, CFAP90, ATPAF1, SCCPDH, KXD1, IMP3, LAP3, TNS1, USE1, HBB, ETS2, RPL31, GNAS, SNTA1, EZH1, PREPL, CLEC7A, ANKRD35, WDR91, KANK2, H2BC21, DCP1B, CEBPD, KIF13A, H1-2, CX3CR1, TMEM116, DEDD, DRC4, VPS51, FBXW4, TPGS2, HSPA2, PPP1R1A, PLD5, RNASEH2C, PIP5K1B, TRMT9B, SH3PXD2A, RBP1, ALOX5AP, SULF1, SLC38A6, COXFA4, RPS25, RBMS3, FAM81B, SLC12A6, EIF3F, GFAP, MAGED1, TCEAL2, NDUFAF3, CACNA2D4, DDIT3, MFAP4, DZIP1, EVI2A, UQCR11, TTF2, DYNLL1, PPIL3, OLR1, CNPY3, TREM2, ABRAXAS1, ACP1, ACSS1, GEM, MORN1, KCNS3, THEMIS2, ZNF251, SLC11A1, MTFR1L, RPS14, ACYP2, POLR1D, LMOD1, ERMN, MARK1, RAB11B, MRPS14, DYNLRB1, PPIL1, ARHGDIB, KLF9, KLHL5, EPAS1, SUSD3, H2BC5, SLC39A10, MYL5, FERMT3, GIMAP1, RPRM, CCNI, USP9Y, NECAB1, MAPK15, BTAF1, EXOSC9, MVB12A, PMAIP1, METRNL, LPAR1, FTH1, SGK3, KIAA0930, GON7, FAM107B, GJA1, KLHDC3, TSPO, WAS, SELENOM, RNF7, SUCLG1, COX17, CAMTA1, INPP5D, GPR34, CFAP410, NDUFB1, EYA4, CFAP44, NDUFB7, TEX11, CHD2, ACAA1, ZNF540, RPL9, DDAH1, EFCAB7, THBS4, PIERCE1, AK9, COPS9, TOGARAM1, ATP5MG, PHETA2, UBA52, CCNJ, RPS16, RPL4, GALC, KHDRBS3, RGS10, CYRIA, IRAG1, RPL23, SEC61B, CHMP2A, ESPL1, RPS27A, PNRC1, RPS24, IDH3G, TCEAL7, RPL18, LMO2, APOD, ANKRD22, IGFBP7, ZNF484, GABARAPL1, RPS27, C1QB, CTF1, SERPIND1, SLC6A12, MRPL20, LITAF, IGFL4, TBC1D1, CDK20, RILP, DNAJC4, GMFG, CZIB, PAXX, ACADM, SNX3, SRP14, COPS7A, CD3E, GTF3C6, ANTKMT, TMEM14B, PRXL2A, HCK, LILRB4, GNG7, RALB, UCHL1, BICD2, ZFP3, CSRP1, GRAMD1B, FLVCR2, UQCRB, SLCO4C1, PTRHD1, PARVG, KDR, FGR, CCDC106, GIMAP6, TXN2, TSPOAP1, SLC1A1, TIMM10, PRMT7, TRIML2, CFAP77, LAMTOR4, ATP5IF1, PDZRN3, TSSC4, ENPP6, RGS19, USP47, ATP6V1F, PLCB2, NOP53, TPM1, PPM1N, COL13A1, DNALI1, ENPP4, PDGFRB, IFI27L2, DEF6, PLCB4, SFRP4, MBP, GPNMB, UPF3A, SLC27A4, ZNF280C, TIPE2, PNRC2, QDPR, BAG1, PDE8A, BMP8B, AKIP1, ATG4A, PLCL1, CRTAP, HNMT, IFT54, TUBA1B, AKR1C2, EID1, BRI3, NDUFB3, RPLP1, LRRC23, HLA-DPB1, RPL27, RPS12, HCLS1, FAM229B, C6orf136, ZNF277, FMOD, TCEA2, LAMA4, MLH1, TTC13, SMIM5, SGK1, ID4, ELMO2, COX6A1, ADISSP, RPL11, DHRS4, MZT2A, NAGK, PFDN5, FCGRT, IFI16, TMSB4X, MRFAP1, FITM2, ARMC3, DUT

Column: 12967_2022_3612_MOESM4_ESM.xlsx-11serum_EV_vs_CSF_EV-gene_id
Genes (1722): KRABD4, WDFY2, FAM110A, ZIC1, ALPL, AKIP1, RPL18, MAP3K20, RHBDD1, ZIC2, CD37, BLK, BTG2, ZNF787, ELF4, NCOA4, TSPAN2, YJU2B, RASSF1, PGF, SUN2, CDKL2, MYL6B, HLA-E, PPP3R1, LY9, TMEM140, CYB5R2, SKI, C1R, EEF1AKMT2, ACBD5, DNASE1L3, FOXD1, WDR86, MARCHF8, CBR1, CSF1, USP47, LHFPL6, LFNG, NEK5, NOP53, TGFB3, HHEX, FGF1, SFRP1, RAB3IP, MARK2, VPS16, SH3TC1, TNFSF4, STRN4, RTL8C, GALNT5, SEMA7A, RPS29, SAMD9, CXCR2, SLC2A3, COPRS, ZNF592, ZDHHC18, NTRK2, COLEC12, PHTF1, GATA1, MAMDC2, RBCK1, STX1A, ITGAL, DNAAF10, PTP4A3, TMEM117, NDN, USP40, KDM4B, PEG3, UQCC6, DPT, RBM47, PREPL, PCOLCE, DCN, TCEAL9, EYA2, RHOF, CFH, SHISA5, FN1, CUX2, HSPB8, GGA1, SNAP91, COL1A1, ANXA6, RSPH3, TUBG2, MBD6, GSDMD, WAS, NME5, LEF1, RPTOR, RBM42, SF3A2, PLEKHA7, RNF166, SPOCK3, TSNAXIP1, SMOX, TINF2, FERMT2, PIM2, CALM3, LDLRAP1, VSTM1, DCDC2, MKNK2, TIGD3, ODAD2, SLC10A3, TBKBP1, GOLGB1, SNX7, CAMK4, LIAT1, SLC44A2, PKP2, HOGA1, STRA6, CTSG, TSKU, TOGARAM1, IGFBP6, PKIB, SULF1, IKBKE, CLIP3, MLLT6, ABTB1, TTC8, ANKRD26, SPATS2L, MYO10, PHLDA3, MFSD2B, ZHX2, CLCN4, SPAG9, CKB, RAB40B, FNDC4, AP5B1, TUBA4A, SYT13, NLRC3, SH2D1B, PF4, CDO1, SNX8, AHSP, DENND3, MICAL1, GOT2, PTN, HOXC9, CEBPE, TLE3, COL4A6, GSTM3, APOE, C1orf115, TBC1D10C, THTPA, HSBP1L1, CFAP36, SLC25A39, CCDC57, PDE2A, GSTM5, DNALI1, SPATA33, KIF21B, PDZK1IP1, SLC9A1, ISG15, SETD3, TRPV4, SPA17, PIK3CD, SLC25A13, KRT5, APOL3, CCDC60, PLA2R1, PARP15, CARD11, GFI1B, CORO1A, ZFP2, GALNT11, CST3, HTRA1, ZNF296, SAMD1, RPS3, GSDME, GTPBP2, ADGRG5, PIK3C2B, SIT1, ANXA2R, GPR176, IL18, EBI3, SLC41A1, GTF2B, CAPSL, NPM2, NPC2, BTN3A3, MATK, SKIC2, TMC6, IFT70A, CBLB, PRR14, GABARAPL1, YAP1, ADD2, NRGN, PRMT2IP, PCIF1, CD72, DENND1C, H4C9, CCDC146, COXFA4, ST3GAL1, MT3, TRIM58, PTPN21, IGFBP2, ACBD7, DTX1, FAM149A, PTPN7, FRK, WDR38, HDDC2, DTNA, CORO2B, PPP1R1C, TNNC1, ADA, INPP4A, TIMM8B, FPGS, ERAP1, HDAC7, TP53, GRK3, TBX21, LYL1, TMEM150A, GTPBP1, TRAF2, NUPR1, FCMR, RARB, NADK, ARAP2, ZNF219, C16orf54, LIMD2, PASK, GBE1, ANKRD35, ZBTB7A, CRIP1, ECSCR, PPM1H, CD79B, PIK3R4, TGFBI, IQCK, ARAP1, S100A13, VSIG4, ACAP1, PFKFB4, CSK, CTTNBP2NL, SLC25A4, TEX11, NPHP1, SERPINB9, SELENOW, LCA5, MOCS2, EHD1, MAD2L2, FGD3, PGM3, PPP1R42, TBX18, TAGLN2, ACTB, FILIP1, POU2F2, SPOCK1, MS4A3, MBD4, LARP6, NINL, ETNK2, C19orf81, NFAM1, DDX20, SHISAL2A, GNLY, ABT1, CXCL8, ZNF230, SLC35B4, WNT6, ISYNA1, SELENOM, BATF, SLC25A18, DYNC1I1, CYBRD1, PRKAB2, PTGDS, POLD4, CC2D2A, MFAP4, ARMC3, ISG20, APTX, TTR, SESN1, SULT1C2, SPR, FCGR3B, VASP, GPD1L, LYN, HLA-G, S100A8, MAP3K11, ERICH2, TSSC4, FAM13A, CASP2, TNRC6A, FOCAD, HOXA5, PHKA1, METTL1, KATNAL2, GRAP2, FABP3, DNAI4, MCTP1, CHMP7, ASS1, ARHGEF1, CA2, UCP2, MXRA8, GNG4, CYFIP1, FURIN, ALDH4A1, RAC2, WASF1, BPHL, SDC2, SERPINB1, SPN, GCA, CDKN2B, FLVCR2, RAB11FIP4, RHOG, RASGRP2, SLA2, HMGCL, RNF213, SLCO1A2, HLF, KIAA1671, CACHD1, TRMT9B, TBC1D10A, HBD, RAB3IL1, FBXO17, FAM53B, VIM, PSME1, DEFA3, ZNF133, OSR1, CABLES1, FHAD1, TYMP, AP5Z1, FBL, CYTIP, ITSN1, GFOD1, NT5DC1, IFTAP, AZU1, ZYX, KIAA1217, PLCB4, SMIM10L2A, ARHGAP22, CIMAP3, N4BP1, GATB, ARAP3, CCDC22, RNF152, NANOS1, ABCB10, MAL, MYO9B, MAPK6, INTS15, QPRT, STAT3, TAL1, TRPM3, GUCD1, FGFBP2, PANX2, SH3PXD2A, TRIM10, USP2, MECP2, MSX1, SLC27A5, SPMIP6, MSRB1, ACTA2, HBM, ASAP3, PALS1, PDK1, LCN2, CD52, C1orf122, SYTL1, NATD1, OIT3, SASH1, OLR1, E2F3, RPSA, ALDH6A1, MDGA1, PHF5A, MBOAT7, RBL2, ATPAF1, DCLK2, RASAL3, DRC12, MATCAP2, NT5C3A, SLC30A9, TTBK2, ZNF467, ARMC9, LRRIQ1, PADI4, NFATC4, KCNJ13, USHBP1, PGGHG, STOM, KIF3B, ANK1, WARS1, BICD2, PPP4C, CCDC74A, PPP6R1, PTS, CLIC3, KCTD1, BCAT2, STPG1, DNAI3, LRP10, BCL11A, ODAD3, LRCH1, CEMIP, METRN, ENPP2, DENND2D, CCDC80, SLC16A10, CLDN11, ODAD4, ARRB1, KLHDC9, YPEL4, MLKL, WASL, FMOD, ZNF75A, CEP112, ACAT1, FBRS, COL17A1, MS4A4A, CCDC88C, FNBP1, IER3IP1, KLHDC8B, SP140L, CPXM2, MCC, SPEF1, PPP1R9B, CCDC24, GYPA, FBP2, KANK2, ADI1, MCTP2, IL17D, CCN2, MYO5B, LAMA4, DGKD, FYN, PTGS1, CPQ, ABCD1, HBB, OGFR, TNIP1, CMTM2, COTL1, PPP1R3B, COL1A2, TYK2, FAM117B, KLK11, ALDH16A1, GZMH, CPT2, ALDH3A2, PKDCC, SOD3, EPB41, BHLHE41, ATP10D, RND2, ADAM8, RAB3GAP2, MIOS, USP20, MPIG6B, PDZD2, EFHD1, CFAP107, TTLL5, SEPTIN9, TLR5, TREM2, CRABP1, ACRBP, CASP4, UQCRB, SPTLC3, RPL13A, CXCR1, ZNF329, VPREB3, ADGRG1, SLC7A8, AK1, ABCA4, CD3D, SPP1, H2BC12, SEC14L2, LMBRD1, ARHGEF18, MYO7A, RAD51C, ARL3, APOBR, HECW2, EXOSC3, SLC15A4, DAZAP1, ANKRD13A, BCL6B, S100P, SP100, CKMT2, RIBC1, FOXC1, RSPH1, PDE6G, PSMB10, MS4A1, TPST2, CREBL2, MOB3A, PNPLA7, LZTS3, MOB2, SFRP4, DAXX, PRRX1, IFT22, NFKBIZ, VPS51, SYT17, CDR2, RPS6KB2, KLRF1, NWD1, MORN2, MKRN1, HLA-C, GATM, DDX60L, CAMP, CNOT6L, SPEF2, CTSA, PRICKLE2, FOLR1, MTUS1, OST4, MYH9, TRIM36, SP140, CPNE5, SLC5A5, CHMP4C, SUOX, NFE2, DEFA4, TACC3, NHS, FANK1, FCER2, SEMA3G, VIPR1, RFXANK, MGP, LRRC17, ARHGAP25, DNAL1, DIXDC1, ZAP70, AKR1C2, NCF4, LPAR1, C9orf40, SMARCB1, RHOH, SH3PXD2B, TMEM86B, STAT6, STON1, HSPA6, FCHSD1, RHOQ, C5, TMEM260, HBQ1, DNAH12, TLN1, RAMP3, A2M, GPM6A, INVS, SAMD4A, PAX5, CNN2, NSF, SIGLEC10, ABI1, ARHGDIA, PTPN13, PITPNM1, RAB35, CCDC85B, PRX, HOXC10, SH2B2, MAPKAPK3, HAMP, POLR2G, TPD52L1, CENPB, BANK1, HTT, SPATA17, SH3BP5L, PRELP, IFT38, ALDH1L1, KANK1, VSIR, F5, FMNL2, LRCH4, GP1BA, TUBA4B, IRF7, PDLIM4, ZNF423, TSEN54, CCDC30, KIAA0513, CFAP96, VRK3, PCSK1N, CD27, APRT, MSX2, EBAG9, OSBPL5, SLK, MICB, FXYD5, TIMMDC1, SPATA18, TMCC2, MYO15B, SH3D19, S1PR4, EML3, SYTL4, TOP3A, LRRC25, HSPA2, DNAI7, KALRN, MYLK, RIN3, AXL, MMP25, MTRF1, MORN5, B4GAT1, SOX18, PFN1, CPXM1, CCL5, PLEKHS1, RAB27A, H2AC6, HDAC11, CRLF3, NDUFS1, CRTC2, GINS4, MYBL2, MPZL3, LIMK1, ELMO1, FHIT, FCHO1, MITF, SASH3, HIBADH, RGN, AFDN, TCEAL7, ZC3H3, PTCRA, ARHGAP45, NAA60, DNAH5, RCL1, BLVRB, PRIMA1, TRAK2, DOHH, TMEM14C, CRABP2, CHST12, KDM6B, PLEKHA4, PGLYRP1, COQ9, PRTG, CARMIL2, MAP3K3, SNN, CTSW, FAM89A, CEP126, CCM2L, INKA2, MSR1, MAPK13, WWC1, RARRES2, SPAG8, GRK2, ERMN, EPB41L2, FES, MAOB, GNG7, ATG16L1, IER2, SHANK2, ALDH3A1, C9orf78, PSTPIP2, RXRA, KLK1, MAP4K3, RGS19, MARCKSL1, HSPB6, RASIP1, TMEM91, PLTP, ZNF175, CAVIN2, NECAP2, TCF7, PNP, GRAMD2B, OASL, KLF13, RPIA, MAZ, MT1G, ITGA1, MAPK8IP1, PRDM6, DENND2B, MEPCE, NLRP1, REEP2, ACOT11, MCF2L, LZTFL1, CAVIN3, PPBP, SH3BP2, DNAAF11, OGN, PATJ, FGF2, PCED1B, ZNF75D, STK40, TMEM250, GAL, ASF1B, GMIP, MTUS2, CFAP45, HECA, BRWD1, SLC1A3, UBA7, RB1, STXBP2, PRKCD, FPR1, SPAG6, MICOS10, NT5M, COL3A1, SLC13A4, NOSIP, SLC35F5, WNT4, CD79A, ROR2, CLEC1B, RAMP1, ZNF112, SEPTIN4, ATP2B2, MED15, RFFL, RAB26, PLEKHH2, ANK2, MRAS, ATP1A2, SLC9D1, HMGN2, DNAJC27, MKKS, PRKAR2B, CDC42SE2, SLC25A37, PDZD11, ZNF250, PDE1A, DNAJC18, CA11, OGDHL, C17orf75, B9D1, MAPK15, TCOF1, ZFP14, HLA-B, CFAP57, RASGRF2, ZNF335, NSUN5, PLEKHF1, EYA4, ABHD17A, MMD, APOD, DBNL, CHD9NB, PLD5, NDRG2, APBA3, RBM38, UBALD2, CDKN2D, HOOK1, LPAR2, DCAF15, GSTA4, LCK, RIMKLA, RNF7, DENND4A, RIPOR2, UNC13B, PLAC8, TZMP1, NHSL1, PPP1R1A, FAM184A, AKR1C1, BAK1, PRKCQ, PLCL1, PLAAT3, CDA, SYNPO2, FBXO7, CLIC1, COX10, NMNAT3, AKAP9, AK3, NNAT, DAAM1, DGKZ, LPL, DKK3, OSCP1, DOP1B, PCCA, NKG7, RCCD1, TBC1D19, FKBP8, C3orf18, ABCA12, AOPEP, CENPM, ZBBX, RPS6KA1, P2RX5, SGK3, JAK3, FGD4, CYSTM1, MEDAG, GPR160, ITGA2B, TRIM21, KHDRBS3, DSP, FRMD6, CUTC, DEDD2, DTX3, SPATA7, CPM, ZNF646, AKNA, PLEKHA6, MYO5C, GLB1L, PRAG1, KATNAL1, TRANK1, UCHL1, LSP1, SHANK3, TCN2, IL4R, TESPA1, ISLR, ZMYND10, ESAM, CLEC9A, ACOX2, C20orf96, MAP4K1, ARHGAP30, EPHX2, CCNJL, TBX1, PCBD1, PREX1, NHSL3, AHCYL1, RRAD, TEX9, RAB3D, C3, KLF2, TJP1, E2F2, HPD, KIF27, C1orf226, LMOD1, NES, DOK3, HIP1R, ANKRD22, CHKA, PKN1, FGR, CRYAB, ZBED1, IFT54, SLC46A1, IRF3, MAGI1, RESF1, POLM, LAMB1, VAT1L, XPO6, RCAN1, RPS19, HSD17B14, CMIP, EPB41L4B, DUSP1, ARPC5, ZHX3, PHOSPHO1, UNC13D, NEK11, RNPEPL1, SCARA5, FAM78A, EML1, ACKR1, SEC14L1, CCND3, SNX21, SEPTIN1, SLC20A2, DRAM1, PDGFRB, NUP214, STK4, C7, GNAI2, GPX3, SIPA1, TOM1L1, PSMB9, KIF9, FZD7, CAPN15, FSTL1, MYL4, URB1, SNTA1, IL2RG, PARP10, APOL6, TPGS2, DDR2, CCDC88B, FMNL1, SERPINA1, SUCLA2, TMEM98, RGS2, SLC14A1, AHCYL2, SHROOM3, NKD1, EGFL7, ZFHX2, FYB2, PTGR1, ARPC4, SDHC, NR5A1, BRMS1L, ECM2, CGNL1, KCNF1, PPP2CB, PRSS57, GOLIM4, HPGDS, PARP14, BNIP3, BCL2L2, CA12, RARA, MBNL3, EGFLAM, CSNK1G2, C1QB, ZHX1, MAX, SORBS1, STK33, LOC400499, RBP7, BCL2, AKAP19, PSD4, PRKD2, CAPN10, AP1G2, CRADD, DYSF, PPP1R18, MNS1, TNFAIP2, PPP1R12B, ID4, ERICH3, CYFIP2, SVIL, EVI5, GRAMD1B, FEZ2, MLF1, SLC16A12, PABIR1, RASSF5, PRMT9, CHST11, STOX1, CD82, NIBAN3, CD83, WNT2B, STRADB, ALAS2, RUNX3, CFAP53, CFL2, SGK1, MCOLN2, CD24, CTDSP2, OSTF1, LOC728392, PNMA1, MAPKAPK2, UACA, PKN3, GCSAM, TAGLN, COL14A1, SERPINF1, C1S, USP51, AGAP2, BTN3A2, ZNF107, DMTN, ERG, ALG5, SELL, HRH2, ORAI2, CFAP43, PNPLA4, STRIP2, SLC38A5, IFIT2, NLRC5, TBC1D30, TFCP2L1, LTBP2, TMC8, PFN2, C14orf180, LYZ, CTXN1, TRABD, CCDC97, SBNO2, MOK, SH3BP1, CLASP2, MAP3K7CL, NIN, NOVA1, SECTM1, PPM1F, CD226, PPP1R3E, TECPR1, STK17B, DOK2, TRAPPC1, PITHD1, EFHD2, TSTD1, NPRL3, SUV39H1, BANP, TSC22D4, ARHGEF15, HK3, KRT23, PTPN6, LMBR1L, PRR12, BDH1, HLA-DOB, NFKB2, PRTN3, DGCR6, C1orf53, LYSMD2, TFE3, MAST3, NT5DC2, SEPTIN8, RND3, DYNC2LI1, SPIB, CIC, ALS2, ECHDC3, COMP, PRUNE1, DUSP14, CFAP90, IGFBP7, IFT56, IKZF3, CD22, PXMP2, DRC4, ZNF280D, CMTR1, RAB17, EPDR1, SLC40A1, TMEM63A, RAB1B, MRTFA, CLC, PRSS27, IRGQ, THEMIS2, DAPP1, MXD1, TMEM125, MFAP5, COX19, KIAA0040, CAMK2N1, TPCN2, SLFN5, CETN2, NEBL, IPO13, CHCHD10, SDHAF2, PXK, MLH3, SLC2A12, ARID5B, C11orf21, RPS5, DLGAP4, SNX10, KCNK2, NBEAL2, H2AC11, ABAT, NARS2, LIMS2, RANBP3L, SP110, TNFRSF13C, DEF6, RSAD2, NDOR1, CAPS, CCDC40, NR3C2, GPATCH2, PCP4, RNF180, CLDN2, PDZRN3, TRAPPC9, RAB24, ANKRD44, IFT80, S1PR1, ARHGAP17, RBP1, POM121, BRD4, SMIM24, DAW1, GPNMB, TLE5, CSRNP3, ADAMTS12, PPP1R1B, RPL27A, FRZB, GZMM, ADIPOR1, AIFM3, KAT8, LONRF2, OBSL1, ZNF326, SYNM, SEC63, ZBP1, RGL1, NAA20, TALDO1, TRAPPC6A, KCNS3, DIO2, EFEMP2, RHOD, PANK1, GAK, SH2D3C, EHHADH, B2M, AP1M1, OSBPL1A, PATL2, DYDC2, ARHGAP4, GGA3, RHOU, EOMES, SEPTIN6, RUFY2, CCNQ, MAP2K3, ACSS3, OCRL, PARD3, FHIP1A, CD300A, SLC13A3, PPDPF, SMIM14, RGS14, KLHL13, DRC9, AK4, PML, OXNAD1, ZNF581, LTB, WDR5B, TRIP11, CAMTA2, GPR155, DDAH1, HSPA12A, FHDC1, GSK3A, DUS2, ALDOC, IRF1, PIR, MDH1B, GLIPR2, MYO1F, FAM81B, VEPH1, COMT, CFAP276, PRF1, RPS2, ARHGAP27, CIPC, STX3, TFEB, CDC42SE1, EXOC3L1, CYB5R4, DNAH11, VPS45, CFAP69, SEMA4D, PARVA, HSH2D, ZFP36, RASA3, HBA2, RIDA, KDF1, NTPCR, CYS1, PLA2G5, S100B, MIIP, PIM1, PACS1, BEX3, KLF1, TWF2, ANKRD46, ASCC2, RCAN3, DPCD, POLG, PDK4, FBXO27, ZNF101, SIAH2, ZBTB7B, APOBEC3A, CGN, BCL11B, GLUL, TIPE3, PEBP4, IMPDH1, DRC8, HBG2, DNAJC12, ATP2A3, ZIC5, DRC1, TMTC1, DMKN, FCN1, KCNAB2, CCDC69, ANXA4, BTG1, CD14, PIP5K1B, KIF21A, COXFA4L2, ALDH1A2, CRTC3, PHACTR2, PPP1R14C, STXBP6, TCEAL4, ARRDC2, ANAPC13, MAP3K13, PIP4K2A, KLLN, SYDE1, BIRC3, RGS9BP, VAV1, CRPPA, KIF15, TET2, MYOM2, ARNT2, ARRDC1, FRAT1, TPM1, LRIG3, PPP1R16A, NFE2L1, FBLN1, CNPPD1, FOXJ1, LGI4, ALOX5, FNDC10, DGKQ, VSIG2, CIMIP2C, IFITM2, GPCPD1, IMPA2, HSPA12B, CD247, RPLP2, GEM, CFAP95, CTDSP1, TGFB1, GLIS2, POLL, CISD1, CALD1, ETFDH, FAM167B, FAM178B, PEBP1, CR2, RNF126, CFAP144, MMUT, ZNF106, CLXN, C17orf58, SIRT6, LPXN, TMEM86A, PPIL2, SLC17A7, MRPS33, CORO7, SBF1, CFAP210, EEIG1, AIF1L, RUBCN, PRKCH, VMO1, DGKA, FERMT3, ABRACL, PROS1, MYO7B, P2RY8, MYB, SH3BGRL3, BICC1, CHI3L2, HARBI1, S100A9, JUNB, CTSK, EFCAB7, MED4, TIGIT, GARIN5A, JPH1, TNK2, ETS1, RFLNB, RPA3, PFKFB2, ALB, CNKSR3, CLMB, RASGRP4, KANK3, STK11, TMEM204, RAPGEF1, TMEM79, FAM161A, GYG2, CEBPB, SKAP1, EAF2, GRK6, PARP9, COL6A3, MAPK4, SCML4, DNAH7, APOBEC3G, MAP4K2, S1PR5, RIBC2, GFAP, MVP, ADGRA2, ARHGEF26, FAM124A, RIPK4, CST7, IRAG2, INPP5D, BPI, STK36, USP46, GAP43, SNRPB, LIN7B, SLC6A12, SATB1, MYO1G, PLCH1, FOXO4, ELK1, PLCG2, CEND1, DERA, SLC4A1, SH2D3A, KCNH2, LCP1, OAZ1, UBTD2, MPP1, FSTL3, CHST2, EPB42, C19orf44, EHBP1L1, APBA2, R3HDM4, SHKBP1, AKR7A3, RNF44, CAB39L, SLC25A45, MSN, RELB, SMAP2, PTPN4, CA1, FGD6, MPC2, CATSPER1, FBRSL1, STK10, PACRG, MILR1, FLOT2, GOLGA4, GFPT2, FAM241B, MGAM, NHERF2, DZIP1, RAB37, KBTBD4, CYTH1, FAM114A1, ATG16L2, IFT46, DNAI1, PRKX, C1orf54, OTUD3, CCNG2, FLNA, PTPRE, ZNF865, RASGRP1, PIERCE1, CFL1, TESC, GJB2, MAP2K7, KIAA1755, RNF167, WDR35, H3C10, TMEM40, C1QL1, AK5, ICAM2, JAK1, FHL1, FADS2, ADGRE5, BMP7, CFAP52, TSPO, MARK1, UBE2L6, SNRK, CSPP1, CPVL, AXIN1, PPP1CA, FAM229B, FGFR2, HBA1, PDP2, ZIC4, MIA3, CLIC6, ARHGDIB, ODAD1, VAMP2, PIK3AP1, NR2F6, GJA1, SSTR2, HMBS
